Paper: PMC5830947
Source: Rummagene, which extracts columns of genes from supplementary tables. Genes are given as human symbols even where the study used another organism, and not in the table's order.

Column: mmc2.xlsx-sheet_1-Unnamed_1
Caption: upregulated gradually and steadily during early hematopoietic differentiation of H1 hESCs were selected (see **Table S5**)  Table S5. The Changed Genes from RNA-Seq Analysis during hPSC Hematopoietic and Megakaryocytic Differentiation
Genes (67): HOXA10, HOXA11, MYRF, HAND1, HNF4A, LYL1, SNAI2, HHEX, HOXA7, CDX2, TCEA3, GATA2, LEF1, H1-0, GATA5, TBX18, SOX18, HOXB4, HOXB7, MEIS2, HOXA13, HAND2, HOXB9, HOXA5, ZFPM2, FOXQ1, HOXB3, MEF2C, HEY1, GATA4, HOXB8, HOXB6, HNF1B, SOX7, FOXD4L4, BNC1, FOSL2, FOXG1, HOXA9, PLAGL1, TSHZ1, SP7, NFATC1, DACH1, PRDM8, PITX1, HOXB5, WNT11, SOX6, LHX8, HOPX, PHC2, FOXA1, ZNF467, FLI1, LMO2, HOXB2, HES4, ZEB2, ANKRD1, NKX2-5, RAI1, IFI16, FOXA2, PPARG, MEIS1, GFI1

Column: mmc2.xlsx-Sheet2-Unnamed_1
Genes (67): CDH5, PCDHB5, TNNC1, RPH3A, GPHRB, ZNF20, CPED1, FLI1, MEIS1, PTCD1, RASIP1, TYW3, ZNF222, PRR16, ZNF300, C4B_2, SERF1A, PTP4A3, CALCRL, NXF2B, DIO2, NUDT4B, GLIS3, PIAS4, RGS4, GSTT2, NDUFAF1, WDR53, RASD1, PDE6D, RPS17, EFHD2, ASB3, DUSP7, GAL3ST1, LRRC40, NBPF14, SPDYE5, MZT2B, KLHL6, TAL1, APLN, GNG11, IGFBP5, TMEM35B, AGAP6, PCDHB8, PPP1R16B, LMLN, BTF3, PCDHA10, MYB, RGPD6, MCF2L2, MRPS24, PLGLB2, BMI1, SV2B, GUCY1A1, ACP3, GOLGA6L22, ANO8, S100A14, FSBP, ARHGEF5, XIRP1, GTF2IRD2

Column: mmc2.xlsx-Sheet3-Unnamed_1
Genes (915): MAP3K5, NUPR1, TSPAN9, DYRK4, RASGRP3, GPX1, PDE3A, HBD, IL6R, TMSB4Y, RNASE6, EGF, ADRA2A, HLA-DRA, NRIP1, CLIP2, LPAR5, TSC22D1, SLC22A17, SGK1, ING5, CCL2, PSTPIP2, CTR9, MAPRE2, TRAM1, CTNNBIP1, PARP9, VSIG4, RBBP6, KCTD20, CDKN2D, C1QB, ARHGEF3, KIFC3, GADD45B, ASTN2, CFLAR, QTMAN, IFIT2, TEC, KMT2C, LHFPL2, DGKD, FNBP1L, DNAJB4, LMNA, ZBED6, LAP3, FOXO1, NAPG, PDGFC, AKAP19, IGF2, MINDY2, TNIK, PRR29, BTK, JAK3, PTPN1, SLCO2B1, DUSP7, EHD3, FOS, MADD, ID1, RAB33A, HDIP1, SH2B3, GLA, RHOBTB1, MEST, RGPD2, UXS1, DMTN, LCN2, ADAT1, FHL2, KLHL6, CELF2, EP300, DOCK11, MEF2A, EPHX2, PLEKHO1, STRIP2, E2F1, MOB1B, MBP, SPARC, RIT1, ABI1, C1QC, MICU1, MYL9, GP9, MORC3, BCR, CCL3L3, LIMA1, TREM2, RFPL1, GRK5, RUFY1, CASP4, TRIM40, TCEAL3, PPP1R14A, MAST4, CD84, ASAP1, MCTP1, SH3BGRL3, CDIP1, IFNGR1, PSMB8, DPY19L1, SAV1, LIMS1, CD83, NRGN, TOB1, IL6ST, CTSA, PIKFYVE, GNG11, ING1, HAVCR2, CDC14B, IFITM3, EMILIN1, MIB1, DIP2A, P2RY12, HLA-E, STK4, PBX1, INPP5A, REEP1, CBL, LMAN1, PELO, ARRB1, XAF1, CUX1, TAP1, NEXN, LY6G6F, LPIN2, CD9, TBPL1, LRRC8B, GFPT1, DNAJB6, ENG, TAB2, CTSS, PSRC1, TCEAL9, DAB2, HLA-B, DIAPH1, HIPK3, SEC24D, NSMCE3, ARFGEF2, SLA2, LAT, MACIR, SEC23A, FHL1, DLG4, FYB1, MS4A6A, RAB8B, MBTD1, LAPTM4B, H4C12, MAX, LGALS3BP, PARP14, GGT1, PIP4P2, TNFRSF14, IFI27L2, TAX1BP3, PLA2G12A, TGOLN2, HSPA1A, FN1, PRICKLE1, NDRG3, NCOA3, IGF2BP3, NPC1, RASGEF1B, MOB3C, IER5, FNDC3A, ELOVL7, TTC7B, P2RX1, FLNA, MPIG6B, RGS3, CLCN4, SETX, BRD3, SLX4, PIP4K2A, NPIPB5, DOK2, IFRD1, DUSP3, PTP4A3, TC2N, TIMP3, ZSCAN29, HTT, ILK, TMEM91, LGMN, COQ2, PRKAR1A, MX1, FGFR1OP2, WIPF1, CXCL2, CAMKK1, ANTXR2, ADA2, MEIS1, CMTM6, PTPRJ, PLEKHO2, TMEM63A, H2BC11, TIPRL, SPDYC, EIF4G3, SPTLC2, FCGR3A, CIMAP1B, BTBD19, RAB8A, KLF9, ZMIZ1, PARVB, C12orf76, TYMP, ARL5B, NMRK1, NXF3, LY6G5C, ZNRF2, IRAG1, TLNRD1, ZMYND8, PALM2AKAP2, TNNI3, TLN1, TGFBI, TFPI2, PACSIN2, SLC35E1, TAGLN2, AFDN, SOS1, VSIG2, OAS1, GP1BB, CCDC85B, TET2, VCL, PDZK1IP1, NAB1, ZFP36, KLF2, SMOX, SEL1L, LAMC1, MSI2, CDC42BPB, TMEM164, TMEM70, BIN2, TIMM22, PELI1, HAPSTR1, LY6E, LCP2, SCYL2, CDC42EP3, ALOX12, CD14, TPSAB1, VASH1, NXN, FRMD4B, CALD1, CLIC4, DNAJB2, MAP4K5, H3C10, RDH11, NLK, ADAM10, HNRNPH2, TRIP10, ISG15, SAXO6, KAT6A, JARID2, GPAT4, CD69, C1orf116, PKIG, H2BC18, WNK1, ARID1A, USP42, RAB11A, MXD1, KCNK6, LRRFIP1, RASGRP2, YWHAG, SPTY2D1, ROCK2, KIF2A, PTGS1, LTBR, PARD3, P2RY1, STIM1, ARHGAP45, GPD2, TRIM10, TACC1, LACTB, THBS1, TBC1D3L, PEAR1, ELK3, KDR, TNFSF9, CNST, MINK1, ZNF185, EGR1, TRIM16, ARHGAP21, DICER1, DNM1, SULT1A4, IFI16, ASAP2, TMEM185A, CDKN2AIP, ARRDC4, MBNL1, CEP44, SPP1, H3C4, LYN, E2F3, SLC25A45, TRIM58, IRAK2, SNAI1, PF4, ITPKB, ABCC3, RALB, WRNIP1, P4HA1, TAOK1, MACF1, FEM1C, SWI5, PTTG1IP, GABBR1, SH3BP5, UBR4, GPNMB, BICD2, MYZAP, PPP1R12A, MTSS2, AKR1B1, ABLIM3, RGS18, EPB41L2, PGRMC1, GNAQ, SKI, MTURN, PTGIR, CRABP2, VWA5A, SLC38A2, CCR4, AHR, IFIT1, RNF11, PDGFB, PNCK, MDK, NFATC1, OR2W3, HIPK2, CCL4L1, HPSE, NOL4L, NRP2, ACTN1, TLR4, ANKRD28, CLEC7A, NID1, MAP1A, PITPNM2, MMD, WDR44, SERPINE1, F2RL3, GJA4, APBB1IP, ITPRID2, NOTCH1, ARHGAP18, TEX2, ZC3HAV1L, PPP3R1, HEXIM2, ATP6V1B2, PPP1R14C, HSPA1B, SLC11A1, ANKRD33B, IDS, HHEX, ITGAV, SLC7A7, BST2, SERINC3, DUSP1, PHKB, ITFG1, SSH2, TIPARP, CPNE5, IGF1R, FRMD3, COL1A1, ERICH1, APAF1, NRP1, ADD3, RYBP, CXCL3, ARMCX6, HLA-F, PRKCA, TSPOAP1, TREM1, PLK3, LRRC32, TGFB1, CDR2, PLEKHA2, DUSP5, SOCS3, TNPO1, ACRBP, SLC6A6, CCNY, RNF213, MINDY1, SSH1, TSPAN33, RAB20, AFAP1L2, DOK1, TSC22D2, TPM1, TRIM56, PIK3CB, PTCRA, TMEM40, TSPAN18, CETP, PHGDH, SUCNR1, AKIRIN2, BBLN, PLOD2, ZBTB11, DBN1, PHLDB1, CSRNP1, SLC15A3, PADI4, PPBP, MPP7, MYH9, SLC2A3, STOM, ZNF346, TWSG1, TBC1D13, SMTN, CSGALNACT2, IFITM1, VAV3, GP5, LYVE1, IFI27, PDLIM1, DEPP1, SORT1, SLC9A9, PCP2, PFKFB3, INF2, AQP10, CCDC92, RHOU, TIPE1, PRUNE1, UBE2O, PRKAR2A, KDM7A, F11R, COQ8A, HEXIM1, SELP, RNPC3, HEATR1, RBPMS2, INKA1, ACCS, SLFN14, MAGED1, SOX4, FERMT3, PTPN11, PANK3, SPRY2, TIMP1, IER3, LRRC8D, ECE1, MPL, LIPH, TMED8, SNCA, WBP1L, MAPK6, KIAA0513, PKHD1L1, RNF122, SKAP2, LDLRAP1, RAB11FIP3, GRAP2, CD226, PCSK6, PNMA1, PLA2G7, NR4A2, SERPINB9, C1orf198, GNA13, ZNF385A, LGALSL, CDKL1, GNA12, STX11, TPM4, ITGA5, CDKN1A, SPOCD1, MFSD1, DNM3, CAVIN2, BET1, RAB10, UHMK1, MEX3C, MMP14, TSPAN15, HLA-A, CTNS, GNG8, PROSER2, TCEAL4, MOB1A, ZEB2, TP53INP1, RNF24, RAP1B, BLTP3A, TRIM13, MMP19, TUT7, FNDC3B, PDIA5, HSPH1, SMYD3, SEC14L1, GIT1, TUBB1, MED13, RGS6, ZNF175, LY6G6D, CD99, NLRC5, CISH, H2AC11, IFIT3, NABP1, CST3, FOSB, A2M, TTYH3, PLAU, NUFIP2, F2RL2, DGKG, EFS, TRIM22, CARD8, ABR, LZIC, BLZF1, RIOK3, INAFM2, TFPI, HSPB1, YWHAZ, GSTM4, CCL5, TRIM25, STIMATE, MEF2D, ATP2C1, PNKD, ADAM9, JMJD1C, MLLT11, CCDC28B, RALA, PLEKHB2, GCKR, ARL15, AFF4, SERPINE2, ABO, RSU1, NDST1, ABCC4, RAB27B, ZNF664, PPTC7, RALGDS, PLEK, NEK6, RABL2B, BTN3A2, CREB3L1, PLXND1, BEX3, C1QA, NPTN, EPHX1, PTK2, CTDSPL, APP, MYL12A, TBXA2R, DLK1, ETFA, CNPY3, ATP2A3, VCAN, MYLK, TBXAS1, PLXNB2, MAP4K2, EPB41L3, DCK, F13A1, GUCY1B1, CSF1R, PDLIM5, SEC14L5, FLI1, COL24A1, DAAM1, BCL2L1, IER2, RAP2B, MFSD6, CD68, CDC42SE2, SLAIN2, UBAC2, DSE, PRKCB, SMARCA2, RB1, RLIM, ITGB5, PRRC2C, UBASH3B, LYSMD3, LDLRAD3, IGFBP2, MTMR12, TUBA4A, LEPR, MFNG, ST3GAL1, COL3A1, FKBP1B, EGLN3, GP1BA, INKA2, PHTF2, TDRP, FHOD1, RTN2, SNN, PDGFA, NR4A1, TPM2, DIPK1B, ZNF217, TXNL4B, CCL3, RNF13, ITGB1, PPP1R3B, OSBPL8, HBEGF, HACD4, LIMS3, LGALS8, MAFB, KLF6, MGLL, ESAM, ZYX, LTBP1, XPNPEP1, RASA3, ANO6, MTSS1, PDE5A, JAK1, BNIPL, ERF, SIAE, THOC2, NPEPPS, B3GNT2, BNIP2, HERC5, CMPK2, SERPING1, CXCL8, LRP1, GNB5, PPP1R35, NCKAP1, LRBA, CD47, PSAT1, SLC50A1, COL1A2, H4C8, MYLK3, HSDL1, HPCAL1, TLK1, CARD19, ARF3, ATP8B2, BTN3A1, CTTN, SRC, RNF44, CCRL2, HERC1, MMRN1, LRP12, YEATS2, UBA7, LIPA, EAF1, ARL6IP5, PHLDA1, CMTM5, NCK2, TMEM140, TREML1, G3BP2, DIPK2A, AKAP9, TMEM212, ICAM2, TSPYL2, VPS37B, F2R, MBOAT2, CASS4, PRKAR2B, PDK1, PRKAR1B, STON2, ZNF267, KCTD12, SMG1, RABGAP1L, JAK2, CTSW, TMEM35B, GET1, KLF10, MYCT1, SPEN, SNAP23, CASP1, GNAZ, PECAM1, HSPA13, ARHGAP6, MITF, DENND4A, TRIM15, PROS1, KALRN, CPVL, LTA4H, TMCC2, SAMHD1, NT5C3A, FUT8, ELF1, NFKBIZ, CXCL1, NFKBIA, CERT1, ADCY6, CD163, CMIP, LPCAT1, GP6, PDE4D, ITGB3, STAU2, TEKTIP1, PACS1, ATP2A2, GABRE, ENPP2, RUBCN, LDAF1, ABLIM1, GSAP, ETV6, C19orf33, DR1, SYTL4, PLA2G15, EVA1B, SOD2, SACK1D, DENND4C, CRYZL1, CEP170, ARID4B, CSF1, ENDOD1, DAPP1, AQP1, IFI6, PTPN12, KCTD10, ITGA2B, XYLT2, HLA-DRB1, EXOC3L2, CLEC1B, GPR183, SLC44A1, YPEL2, TMEM87B, PRKCQ, BMP6, SFI1, CYREN, TPP2, ADORA2A, PLK2, CTSH, HLA-C, SLC37A1, CGRRF1, AMD1, ZNF24, PLEKHF2, ZNF397

Column: mmc2.xlsx-Sheet4-Unnamed_1
Genes (20): EGR1, IFI16, NFATC1, NLRC5, PBX1, NR4A2, SNAI1, MAFB, MEIS1, E2F1, ZMYND8, MITF, FLI1, FOS, NRIP1, ZBED6, SOX4, CREB3L1, FOSB, ELK3
